Paper: PMC7186430
Gene lists read by software from the paper's tables and supplementary files (Rummagene). Names were converted to human gene symbols, whatever the organism studied; row order is not kept.

Column: fphys-11-00354.nxml--Receptor
Caption: families in regulating energy homeostasis, focusing on glucose and lipid metabolism (Figure 1 and **Table 1**)  Diverse functions of RTKs and their ligands in regulating metabolismEGFRErbB3/4PDGFRKitCSF1RFGFRFGFR1FGFR1/FGFR4FGFR2HGFR METRONTAMAXLRETRET/GFRAL
Genes (9): RET, EGFR, CSF1R, AXL, PDGFRB, MST1R, STIM1, FGFR2, FGFR1
